Paper: PMC8192064
Gene lists read by software from the paper's tables and supplementary files (Rummagene). Names were converted to human gene symbols, whatever the organism studied; row order is not kept.

Column: v1.xml-Table_1-Humanprotein
Genes (6): CDK4 CCL5 CCL4 CDK2 CXCR4 IL12B
